Paper: PMC7971002
Source: Rummagene, which extracts columns of genes from supplementary tables. Genes are given as human symbols even where the study used another organism, and not in the table's order.

Column: 41598_2021_85245_MOESM1_ESM.docx-0-Gene
Caption: H8O1, H8O2 and H8O3 positively correlated with each group/sample (r = 0.85–0.99) (Supplementary Figure **S1**)  Supplementary Information 1
Genes (7): CYP11A1 FSHR FST GAPDH INHA INHBA STAR
